Paper: PMC4565135
Gene lists read by software from the paper's tables and supplementary files (Rummagene). Names were converted to human gene symbols, whatever the organism studied; row order is not kept.

Column: 1752-0509-9-S5-S4.nxml--GeneSymbol
Caption: Table 2 lists the top ranked gene in each individual dataset (FXR1, CDH**3**)  Top 10 genes of the combined signature and their scores in all datasetsSLC4A4GUCA2BGUCA2AUGP2CA1KIAA1199NEBLMMP28GNA11CBFB
Genes (10): CA1 CBFB CEMIP GNA11 GUCA2A GUCA2B MMP28 NEBL SLC4A4 UGP2
